Paper: PMC11254706
Source: Rummagene, which extracts columns of genes from supplementary tables. Genes are given as human symbols even where the study used another organism, and not in the table's order.

Column: Table1.xlsx-Table_12-Unnamed_1
Genes (108): ABO, ACAT2, ADAMTS13, ADAMTSL2, AK8, AKNAD1, AKTIP, AMIGO1, AMPD2, ATXN7L2, BAG3, BNIP5, BRPF3, C6orf89, CACFD1, CDKN1A, CEL, CELSR2, CFAP276, CLCC1, CPNE5, CYB561D1, DBH, EIF3A, ELAPOR1, ENPEP, EPS8L3, ETV7, FAM13B, FAM163B, FAM53C, FGD2, FTO, GBGT1, GFI1B, GNAI3, GNAT2, GPR61, GPSM2, GRK5, GSTM1, GSTM2, GSTM3, GSTM4, GSTM5, GTF3C5, HNRNPA0, IGF2R, INPP5F, IRX3, IRX5, KCTD20, KDM3B, KLHL3, LPA, MAP3K4, MCMBP, MED22, MRPL18, MTCH1, MYBPHL, MYMK, MYOT, NME5, OBP2B, PI16, PIM1, PITX2, PKD2L2, PLG, PNPLA1, PPIL1, PRDX3, PSMA5, PSRC1, PXT1, RAB44, RALGDS, RBL2, REEP2, REXO4, RGS10, RPGRIP1L, RPL7A, SARDH, SARS1, SEC23IP, SLC22A1, SLC22A2, SLC22A3, SLC2A6, SORT1, SPACA9, SPOCK1, SRSF3, STK38, STKLD1, SURF1, SURF2, SURF4, SURF6, SYPL2, TAF13, TIAL1, TMEM167B, TSC1, WDR47, WNT8A

Column: Table1.xlsx-Table_13-Supplement_Table_13_Interaction_relationship_between_genes_in_protein-protein_interaction_network
Genes (97): ABO, ACAT2, ADAMTS13, ADAMTSL2, AK8, AKNAD1, AKTIP, AMIGO1, AMPD2, ATXN7L2, BAG3, BNIP5, BRPF3, C6orf89, CACFD1, CDKN1A, CEL, CELSR2, CLCC1, CPNE5, CYB561D1, DBH, EIF3A, ELAPOR1, ENPEP, EPS8L3, ETV7, FAM13B, FAM163B, FAM53C, FGD2, FTO, GBGT1, GFI1B, GNAI3, GNAT2, GPR61, GPSM2, GRK5, GSTM1, GSTM2, GSTM3, GSTM4, GSTM5, GTF3C5, HNRNPA0, IGF2R, INPP5F, IRX3, IRX5, KCTD20, KDM3B, KLHL3, LPA, MAP3K4, MCMBP, MED22, MRPL18, MTCH1, MYBPHL, MYMK, MYOT, NME5, OBP2B, PI16, PITX2, PKD2L2, PLG, PPIL1, PRDX3, PSMA5, PSRC1, PXT1, RALGDS, RBL2, REEP2, REXO4, RGS10, RPGRIP1L, RPL7A, SARDH, SARS1, SEC23IP, SLC22A1, SLC22A2, SLC22A3, SORT1, SRSF3, STK38, STKLD1, SURF1, SURF2, SURF4, SURF6, TAF13, TIAL1, TMEM167B

Column: Table1.xlsx-Table_13-Unnamed_1
Genes (92): ADAMTSL2, AK8, AMPD2, ATXN7L2, BAG3, CACFD1, CDKN1A, CEL, CELSR2, CLCC1, CPNE5, CYB561D1, DBH, EIF3A, ELAPOR1, EPS8L3, FAM163B, FAM53C, FTO, GBGT1, GFI1B, GNAI3, GNAT2, GPR61, GPSM2, GRK5, GSTM1, GSTM2, GSTM3, GSTM4, GSTM5, GTF3C5, HNRNPA0, IGF2R, INPP5F, IRX3, IRX5, KCTD20, KDM3B, KLHL3, LPA, MAP3K4, MCMBP, MED22, MYBPHL, MYMK, MYOT, NME5, OBP2B, PI16, PIM1, PITX2, PKD2L2, PLG, PNPLA1, PPIL1, PRDX3, PSMA5, PSRC1, PXT1, RAB44, RALGDS, RBL2, REEP2, REXO4, RGS10, RPGRIP1L, RPL7A, SARDH, SARS1, SEC23IP, SLC22A1, SLC22A2, SLC22A3, SLC2A6, SORT1, SPACA9, SPOCK1, SRSF3, STK38, STKLD1, SURF1, SURF2, SURF4, SURF6, SYPL2, TAF13, TIAL1, TMEM167B, TSC1, WDR47, WNT8A

Column: Table1.xlsx-Table_14-Supplement_Table_14_Information_of_gene_degree_value_in_PPI_network_ranked_by_Degree_method
Genes (107): ABO, ACAT2, ADAMTS13, ADAMTSL2, AK8, AKNAD1, AKTIP, AMIGO1, AMPD2, ATXN7L2, BAG3, BNIP5, BRPF3, C6orf89, CACFD1, CDKN1A, CEL, CELSR2, CLCC1, CPNE5, CYB561D1, DBH, EIF3A, ELAPOR1, ENPEP, EPS8L3, ETV7, FAM13B, FAM163B, FAM53C, FGD2, FTO, GBGT1, GFI1B, GNAI3, GNAT2, GPR61, GPSM2, GRK5, GSTM1, GSTM2, GSTM3, GSTM4, GSTM5, GTF3C5, HNRNPA0, IGF2R, INPP5F, IRX3, IRX5, KCTD20, KDM3B, KLHL3, LPA, MAP3K4, MCMBP, MED22, MRPL18, MTCH1, MYBPHL, MYMK, MYOT, NME5, OBP2B, PI16, PIM1, PITX2, PKD2L2, PLG, PNPLA1, PPIL1, PRDX3, PSMA5, PSRC1, PXT1, RAB44, RALGDS, RBL2, REEP2, REXO4, RGS10, RPGRIP1L, RPL7A, SARDH, SARS1, SEC23IP, SLC22A1, SLC22A2, SLC22A3, SLC2A6, SORT1, SPACA9, SPOCK1, SRSF3, STK38, STKLD1, SURF1, SURF2, SURF4, SURF6, SYPL2, TAF13, TIAL1, TMEM167B, TSC1, WDR47, WNT8A
